Paper: PMC12714577
Source: Rummagene, which extracts columns of genes from supplementary tables. Genes are given as human symbols even where the study used another organism, and not in the table's order.

Column: 41388_2025_3644_MOESM1_ESM.docx-0-Protein_name
Genes (9): AHSA1 HSPA5 KCTD9 TUBB4A TAF1 FASN TUFM HSP90AB1 TRIM21
